Gene lists read by software from the paper's tables and supplementary files (Rummagene). Names were converted to human gene symbols, whatever the organism studied; row order is not kept.

Genes (59): IDI1, GNAI1, MCAM, EML1, MOBP, FGFR2, EHD1, TUBA1A, SNCA, ANK3, CDK16, MOG, MYOC, SQLE, TRAK2, UBE2G1, TRIB2, CERS2, FNBP1, RNF141, MCF2L, VEGFA, PLLP, MAG, TUBB4A, FKBP1A, INSIG1, ACSS2, ITGB4, CLIC4, SBF1, ACSL1, TFRC, IGFBP2, PCYT2, ELOVL1, SLC25A1, LSS, SLC13A3, FDPS, H1-0, TM7SF2, GJB1, QDPR, HMGCR, HMGCS1, PIGQ, PPP1R14A, JOSD2, SRD5A1, RTN2, BAALC, NRN1, MGLL, MVD, SH3TC2, AIF1L, CYP51A1, GSN
Column: pone.0157754.s004.xlsx-Remitting_vs_pEAE-Unnamed_11
Caption: lists of different or common genes at all disease stages can be found in **S3 Table**  Comparison between gene expression in MOG EAE and pEAE.(XLSX)  Click here for additional data file

Genes (540): COX14, LYNX1, RGS5, RXFP1, ACAT2, LPAR4, VLDLR, FAR1, MZT1, IGF2BP2, H1-2, TOMM40L, SLC45A3, PVALB, HOXD9, HSD17B7, TSPAN15, UQCC2, SELENOW, HEYL, HES5, TMEM121B, SYTL2, NT5C3B, PIK3C2B, NTS, COPS9, BARX2, SLPI, HSPG2, ARHGAP33, CYCS, TSPAN2, LDLRAD3, SLC25A27, HPCAL4, TMEFF2, UNC5B, SLC17A6, PRKAR2B, PRICKLE1, TMEM278, SLC4A2, HS3ST2, APCDD1, ZFP41, FREM1, H1-4, PKD1L2, MICALL1, CLGN, ATP5ME, PDE6D, VASH1, CHST3, ACYP1, RGS4, DIRAS1, CAMK4, RAB37, HOXB8, ACYP2, ELOVL7, SOX8, MGAT4C, PHLDA1, MAL2, NTN1, FSCN1, SLC71A1, NIPA1, MMP9, SRCIN1, RAP1A, TMEM183A, CISD2, LPAR1, RASSF10, ENPP1, NR1D1, LMO7, TLCD1, ZDHHC2, MYO16, NKAIN2, EXD2, ZCCHC17, TMEM91, RPA3, KLHL23, NRAS, SPRYD7, FAM3C, CMTM5, HOXC10, MVK, ELOVL6, PAK5, HHIP, HACD1, FABP3, PTPRD, NRGN, OLIG2, KY, SEMA5A, CLRN1, CHFR, SYT16, SLC34A3, SLC30A1, FGD3, WSCD1, GJD2, PTP4A1, RAPGEF4, RNF32, AQP6, TMEM200A, AFAP1L1, TMEM163, GPR37, TRAF3, PDZRN3, PLEKHG1, B3GAT1, GRB14, MAP4K4, ATP5MK, TRNP1, DRC12, CCDC13, KCNK13, RAB9B, MKRN3, TJAP1, PLEKHG3, REEP3, SEMA6A, KCNK5, TRIM36, TEX15, TGFA, HSBP1L1, CHN2, TMEM117, NRSN1, RDH11, SOX1, ATP5F1E, ACSL3, ATP10B, PCDH20, EYA2, TPPP, POLR2K, SERF1A, CCP110, MAGEL2, GPR15, CLDN14, CENPW, CDKN1C, GPR176, CPOX, MYCN, NRARP, RASL10B, SBK1, DHCR7, BCAS1, TANGO2, USP6NL, SEMA4D, SECISBP2L, MAL, PCP4, NKD1, CCNYL1, ADAM12, RAP2A, FOXN2, NPB, UQCR11, SEMA4A, TTPA, ERICH6, EFCAB10, NDUFC1, FYN, CDH11, OLIG1, SLC22A23, SPOCK3, NID1, EPHA10, ADAMTS2, COXFA4, ENPP2, SMYD1, PROM1, SGK2, NKX2-2, EBP, KCND2, RNF144A, GRP, TIMM8B, TMEM229A, SC5D, SOX10, ATXN7L3B, ERBB3, IL1RAP, FBXO27, SLC6A9, TUBB2B, HTR7, ZDHHC15, NDUFB6, CDC42EP2, CTSK, TTC9B, ACSL4, LDAF1, PGP, ZDHHC14, FNTB, MAP3K10, DZIP1, UTS2B, IDH1, TAFA2, FAM227B, SCCPDH, SPTSSA, PHLDB1, PRRG1, IL23A, COL2A1, MEOX1, TSPAN9, FGFRL1, ATP5IF1, DOCK10, THRSP, MPZL1, PCDH9, CTNNBIP1, KCNQ4, VAMP3, RPL22L1, TMEM151A, C1QL3, SLC22A8, UST, FOXO6, APLN, SLC35B2, DCX, TRAPPC2, SHISA4, GAL3ST1, MRPS33, GOLGA7, CDH20, TMEM125, HOXD1, STX1A, DHCR24, DACT3, ENPP3, MSMO1, NINJ2, GNG8, RAB40B, ATP8B1, PCDH19, GABRA2, URM1, SMTNL2, TLCD3B, DPY19L1, GUCY1A2, DHRS13, FBN2, NIPAL4, JPH4, PRSS35, SLC17A7, FBLN7, RND2, ENOPH1, GPR17, HSD17B12, SH3D19, BMP4, KCNIP3, MYCBPAP, GPR85, H2AJ, GPR26, GAS7, ARSG, RNF7, SRSF12, PMVK, NEU4, MAGEH1, CDH6, TM2D1, MAZ, BTBD17, PIGA, AK7, HOXA10, DNMT3A, RNPEPL1, HOXD10, UQCRH, KLHL2, TMX3, ANO4, CDH15, S100A16, HOXA9, ITGB3, KIF26A, HAPLN1, GLRA2, KIF5A, TMEM151B, GJC3, PACS2, RNF138, TMEFF1, EPHB1, RNASE1, NDUFA1, DMRTB1, VWA5B2, KCNQ5, INSC, DLGAP3, ATP5MF, FNDC5, CACNG4, MMP15, DACT1, METRN, SCD, TMEM41B, CDH10, STMN1, NDUFA5, LDLR, NECTIN1, ATAT1, SLC30A10, TOMM5, TMEM121, INKA2, NDUFB2, SOX12, SLC5A11, SREBF2, IGFBP4, GNG13, DEPDC1B, ARC, ZMYND10, CLEC2L, DGKK, GRM8, MBLAC2, ITM2A, COL4A1, GALNT13, THOC7, KIT, FBXW7, TRIM59, NSDHL, SYNPR, TTR, OLFM3, CILK1, PANX2, BMP2, ANKS1B, C1QL1, ZDHHC9, RNF122, SST, RMDN3, YPEL2, STOX2, OPALIN, DESI1, SLC27A4, HMGCS2, CDC42EP1, ETV4, THBS4, FAM216B, VIP, LYPD1, CHODL, COX7C, TMEM97, KDR, TMSB10, DLK2, AACS, CDK2AP1, TSPAN17, DPYSL5, FKBP1B, TMEM132D, MOB3B, JAM3, HDAC9, TMPRSS5, GNG4, ENPP6, WASF3, PLXNB3, GLRX5, LRRN3, FEZ1, COL11A2, TMEM141, NDUFAF2, HS3ST4, ABHD5, ELOVL5, SLC25A51, CDK5R2, FANCC, BTD, ADAM19, IGSF8, PLA2G4A, KIF19, GRM5, NEGR1, LRRC10B, HOXB9, KLHL5, NXPE4, C1D, MASP1, STARD4, MAGT1, CMPK1, LPO, GJC2, CTXN2, UNC13A, SGSM2, SLC7A10, RAB33A, KLHL4, COPRS, SH3GL3, UBE2V2, EMID1, PLEKHA1, ADO, KIRREL3, VBP1, AGPAT4, KCMF1, ATP5MG, JPH1, CNP, NDNF, GRM3, ASIC1, PRKCQ, SERP2, MLF1, BTBD16, GNG11, COX7A2, CD248, PPFIA3, TET1, EGFL6, KCTD4, VKORC1L1, CBX6, PRR5L, SLCO3A1, FA2H, ELOVL2, GRAMD2B, BCHE, ASPA, CXXC4, CLDN11, CARTPT, PRKCZ, SMIM13, TMEM240, SHROOM2, ACVR1C, MCF2, CCDC28B, TBC1D22B, MAP6D1, LGR6, POLB, ABTB2, FABP7, BPGM, TMCC2, PANK3, SERINC5, SPAST, DCC, PTN, PPP1R14C, POMGNT1, RASGRP2, PRR18, MPC2, ADRA1B, NREP, LRRN1, HS3ST1, GLTP, HNRNPDL, NCAN, SAPCD2, CCK, TLCD3A, COX6C, SCHIP1, PPIL6
Column: pone.0157754.s004.xlsx-Remitting_vs_pEAE-Unnamed_12
Caption: lists of different or common genes at all disease stages can be found in **S3 Table**  Comparison between gene expression in MOG EAE and pEAE.(XLSX)  Click here for additional data file

Genes (43): LRRFIP1, TLR8, PTPRO, ADCY4, SLPI, IL18, NPC2, RNASET2, PLAC8, UBD, PELI1, PLD1, FCGR3A, MAP4K1, PNLIP, IL6R, TTK, CYTIP, LIMD2, ANGPTL4, TREX1, IGFBP3, SMPDL3A, TRIM5, RGS1, FOLR2, IGSF6, WDR26, CFD, SLC6A6, CFHR1, CXCL13, FAM110A, FCGR1A, CSTB, GPX1, MT2A, COMT, NINJ1, VIP, ABI3, TIMP1, DLX5
Column: pone.0157754.s004.xlsx-Relapsing_vs_pEAE-Upregulated_genes
Caption: lists of different or common genes at all disease stages can be found in **S3 Table**  Comparison between gene expression in MOG EAE and pEAE.(XLSX)  Click here for additional data file

Genes (128): LYL1, VAV1, TLE3, IFI30, CD74, LILRB4, STAT3, CASP1, DNASE2, PLIN2, PLD4, ITGAL, PLBD1, PTPN18, LGALS3BP, LCP1, GMFG, GNS, GBP2, LHFPL2, CP, CD300A, APOBEC1, PSMB9, NCKAP1L, LBP, NPL, TGFBR1, FERMT3, DTX3L, ALOX5AP, FCER1G, CTSS, PSME1, KLHL6, PLEK, ARL11, ARHGAP25, TSPO, IRF1, GUSB, RAC2, OTULINL, NAAA, APOC1, ANXA3, HCLS1, CORO1A, TIFAB, C2, LIPA, CD302, LCN2, HSPB1, GLIPR1, CD68, GPNMB, ABCA1, SYK, DOCK8, CEBPD, TLR3, CYBA, SASH3, PYCARD, UNC93B1, TYROBP, GRN, PTPN6, CHI3L1, MAFB, PTAFR, C1QB, C3, CTSZ, PYGL, CD53, P2RY6, HMOX1, STAT1, CSF2RA, IL18BP, ARHGDIB, IFNGR1, CTSD, PROS1, C1QA, LAPTM5, PTPRC, SGK1, LGALS3, TGFB1, GCH1, CTSH, LY86, TNFRSF1B, TAP1, APOE, IFITM3, IRF5, CCR5, CLEC7A, CYBB, CMTM7, CFH, INPP5D, CSF1R, AIF1, CD37, FLI1, LCP2, HK2, CALHM2, CXCL16, HCK, TMEM86A, GNA15, CCL3, TGIF1, MGST1, C1QC, DAPP1, CTSC, ST14, CEBPB, LYN, XDH, IFITM1
Column: pone.0157754.s004.xlsx-Relapsing_vs_pEAE-Unnamed_1
Caption: lists of different or common genes at all disease stages can be found in **S3 Table**  Comparison between gene expression in MOG EAE and pEAE.(XLSX)  Click here for additional data file

Genes (1116): IP6K3, C1S, NET1, SEMA3B, SIGLEC5, STK10, RNF125, SVIL, EXD1, MDFI, TRIM47, CCN5, IER2, PXYLP1, STEAP4, BCAT2, PER2, GPR160, SORBS2, OSMR, FXYD1, CRACR2B, ITIH2, DHRS1, SIPA1, RNASE4, VCL, PADI1, TLR9, IL2RG, RNPEP, IL1R1, BCL2, CHEK2, ADGRE1, LPIN3, MAPKAPK3, KLRG2, ANO1, MLC1, ATF5, FKBP14, CAPG, FMO2, KANK2, ATOH8, HHEX, CGAS, EMP3, GALNT15, TTC7A, KIRREL2, TREML2, PLAUR, SCAMP2, C1QTNF5, GALNT12, FGD2, WNT9A, IRGM, RIPK1, MET, HFE, F3, ST8SIA6, ANTXR2, NUAK2, CST3, TICAM1, MILR1, CTF1, B3GNT8, PTGES, FIBIN, STK32A, JADE2, CYP1B1, SOCS6, COQ8B, GADD45G, CCL4, TEAD3, TCEA3, BHLHE41, RNF144B, AOX1, LEFTY1, TNFSF11, NEK6, GOLM1, MYO1G, CSF3R, PTTG1IP, CDK5RAP3, PLEKHF1, GRAP, NFKBIA, WAS, TMCO4, SLC38A6, COPZ2, MGP, PLXND1, FCGR2B, PIK3R5, SMAD6, ENDOU, SDF2L1, FGL2, USP2, TOB2, TNFAIP2, MAPK4, PLEKHO1, ARSB, CRH, ATF3, CASP12, IRF9, DRAM1, ICAM1, RFLNB, SCNN1A, GCNT1, MAFF, NUPR1, ITGB5, PLAU, ITGB2, RAB3D, MN1, PPP1R18, TBC1D5, GCNT2, NAT2, TOR3A, MAP3K14, CASP8, ABCA9, ADD3, SLC15A3, TTC38, CTSL, ETNPPL, CCL5, SOWAHC, DNASE1L1, RBPMS, RNPC3, CSF2RB, NCF2, IL36R, EPHB4, TAPBP, SSH2, VWA5A, CRYBB1, ANKRD13A, ACSF2, PI16, HSPB2, RASA4, SLC29A3, CTSO, SAMHD1, TLR7, BTG2, TXNIP, ERAP1, BCL3, PRELP, STAB1, ZFP36L2, CMKLR1, AMZ1, HACD4, ECM2, RIGI, PTPN1, CCNG1, CLK1, FCGR1A, INCA1, NFE2L2, ITGB7, ZNFX1, SOX9, ZBTB16, IL17RA, FAM107A, SLC2A10, TGFB2, CLCF1, C1QTNF1, TRIB1, SH3PXD2B, MMP12, GSTA3, MLPH, NEURL3, PAPSS2, CASP6, DOCK2, EYA4, LUM, FGF2, PLA2G15, OAT, ITGAM, LRP1, HSPB8, RPS6KA1, MYO1F, PBXIP1, SMARCD2, KCNK6, PLCL1, LGMN, AGMO, ECEL1, NLRP3, TUFT1, TMEM52, KLHL36, HLX, ART3, MSR1, STOM, EMP1, HSD3B7, MRC1, VIM, TLN1, AHR, AGER, TENT5A, GBP4, TNPO1, AKIP1, CAPN3, SLC22A4, ST6GAL1, MTR, MAOB, OLFML3, RHOH, KLF15, DMP1, SSC5D, RASL11A, CDO1, POSTN, RHOU, MAML2, MRGPRF, CCL19, MERTK, SIGLEC1, GPT2, NAALAD2, NRP1, TRPV4, ATAD2, MFNG, CAVIN1, FOSL2, EDN1, TGFBR3, AMOTL2, AXL, TEAD1, PIK3CG, FYB1, MYO7A, COL13A1, BAMBI, ERRFI1, LMO2, ACER2, RAMP2, CD14, BST1, TSC22D4, LST1, PDLIM4, CYTH4, NFAM1, SLC12A7, GIPR, ARRDC4, MEF2A, TLR4, GFAP, STON1, SUCLG2, HERC6, PPP1R3B, STING1, SHMT1, SLAMF8, CCN1, DBI, PIK3AP1, RINL, TNFSF8, NBL1, NLN, ELF4, HEXB, APOD, CD274, LPCAT1, PAWR, BATF3, XBP1, NRROS, IGF1, LY9, ETFBKMT, FURIN, CYSLTR1, CREG1, PRICKLE3, PDCD1, CASTOR1, ITIH5, LAMB2, PROCR, DDR2, ADCY7, S100A9, SLC6A13, PLIN4, PTK2B, IKZF2, ITPKB, LOXL2, IGDCC3, HYAL1, COL23A1, GGTA1, CAMK1, CCDC102A, TLR1, LRP5, PAOX, TNFSF12, SYNPO2, RCAN2, H6PD, NLRC3, ENTPD1, ARPC1B, NCF4, GBP6, SLC25A34, MIDEAS, IRAG2, COTL1, CASP4, ITPK1, SLC38A12, EIF2AK2, GPR179, LPXN, PARP12, HSPA1B, C1QTNF3, RAI14, SGK3, PRODH, ANO6, PLCG2, PRSS23, MCOLN3, MLXIP, RIPK4, SRGN, FAM20A, PGLYRP1, EIF4EBP1, ALDH6A1, TBC1D8B, C4A, ARID5B, ITPRIPL1, ALS2CL, KLF6, TGM2, SLC4A5, CRELD2, IRAK4, KCNK9, SLC16A2, ADAM15, ATP6V0E1, PDPN, CD151, HCST, NQO1, PAMR1, LILRB3, PNPLA7, MOCOS, PRKCD, FZD7, PSD4, PLEKHA4, MKNK2, GLIPR2, GALM, FAM180A, MRC2, MYH9, ADAP2, TEC, TMIE, CHL1, TREM2, PPP1R1B, P4HA2, ENTREP1, GLI2, MBD4, GPX3, FAM167B, TRIM21, PDK4, CD48, IL13RA1, FAM114A1, B3GNT7, RNH1, STXBP2, EZR, PRPS2, RAB20, MCM3, PTX3, LRRC25, SLC43A3, DDIT4, IFIH1, HS3ST3B1, C4B, SLC35D2, A2M, TNFRSF1A, ANPEP, CRIPTO, GBP5, SLC2A9, HHATL, CLIC5, POLR3E, VAMP8, USP18, CNN3, NAPRT, LY6S, OSGIN1, DUSP1, GSTP1, FARP1, RAB32, ECM1, IFIT3, MDFIC, PM20D1, LRRN4CL, CCL8, ASPG, LAIR1, CEBPA, APBB1IP, SULF1, CDK5RAP2, DMPK, GPSM3, ATP11A, SLC25A24, MR1, MYOF, HTR3A, SUSD3, DOK3, ISLR, PABPC1, APOBR, FAM111A, HPGDS, TEX11, HPSE, ITPRIPL2, TNS2, SGPL1, SLC24A4, RSAD2, MGMT, DCN, TNIP2, RIDA, PLSCR1, ID4, XAF1, TMEM144, ACVRL1, CD84, P3H2, MTHFD2, ADIPOR2, GPR157, PARP10, EDEM1, SLC66A3, SORBS1, ATP10A, P4HA3, SH2B2, LRG1, MEF2C, PRRX2, MAN2B1, ADAMTSL3, SAMSN1, HS1BP3, LACC1, RTTN, FREM3, HEXA, CD22, S100A4, UCMA, CLIC1, TMC6, GBGT1, RHPN2, CRYBA4, LRRC8A, TMEM154, EML3, FBLN2, MLXIPL, SLC25A13, NT5DC1, PYROXD2, CMTM3, PMAIP1, PLSCR2, TBXAS1, MYLK, GALNT7, SIRPA, WDFY4, MS4A7, DNA2, NFKBIZ, CD109, ID1, CPNE3, COL18A1, VASP, ITGA5, IL10RA, LAMC3, SH3TC1, RORC, KLF13, LONRF3, MVP, ANXA2, TRAFD1, GIMAP4, SAP30, ZC3HAV1, S100A8, B2M, RENBP, ABCC3, CRIP1, RAB29, CEBPG, PTBP3, SUN2, RAB3IL1, P2RX4, BTG1, S100A1, RCN3, ZFP36L1, PPP1R14B, ACSS3, PSMB8, CFLAR, MAN2B2, ADAMTS9, CSRNP1, CYBRD1, FRRS1, PNPLA2, SLCO2B1, LYST, NAGPA, IGF2, ACKR1, IFIT2, GBP3, S1PR3, IL10RB, SLC44A2, TRPV2, IKBKE, PDE3B, DDO, GBP7, NR4A1, AGPAT2, GPR84, SYNM, TNFRSF14, F13A1, MMP19, SNX20, LTB, IFIT1, CDKN1A, COL4A5, SLC25A43, PLSCR4, RBP1, FLNA, DOK1, PDLIM1, STRA6, HGF, CSF1, BMPR1B, ASB10, LSP1, EVA1C, EZH1, IL12RB1, KLF4, SERPING1, ANTXR1, RCSD1, ERLIN2, MFSD1, FGR, TMEM176A, AGTRAP, PTPN22, PRCP, APLNR, MICAL1, SELPLG, RUNX1, PKD2, SREBF1, GLIS3, NLRC5, SLC7A8, DENND1C, BTK, LRRC9, IDH2, ANGPT1, BIRC3, LTBR, TFPI, ABCG1, PARP3, PON3, LIPH, GSDMD, TSPAN4, GJB6, NHLRC3, ANKS1A, IL1A, CCDC88B, CRISPLD2, VWA1, PADI2, MYBPC1, RAD50, DCXR, CRTAP, PDIA4, HAVCR2, SNAI2, CD180, IRF7, SLC37A1, SEL1L3, PPARG, ABCC4, BDH2, TBC1D2B, LHFPL6, PLA2G5, ARL4D, ID3, EFEMP1, TPP1, PIK3CD, PHGDH, CRYM, RASAL3, CTSA, LRRC1, ADORA2B, UBA7, TPCN2, DNAAF3, LOX, SLC14A1, PIEZO1, AFF1, SUMF1, SULT1A1, CD80, SLC41A3, PDGFRL, RAPSN, CHST11, ADGRG5, SLC2A1, PLEKHH2, CCDC3, CAPN2, ADORA3, AMPD3, SLC39A14, ANXA1, TEP1, COL15A1, MID1, MAMDC2, LDHD, MPEG1, NFYA, MAFK, VIPR2, ILDR2, SLC16A10, TMEM119, MFSD11, SH3BP2, CD33, NRP2, CXCR4, CRIP2, LAT2, SOAT1, ZFAND4, BCL6, SCPEP1, BST2, TLR6, ADRB2, HDC, KLF2, ADAMTSL1, TNS1, SLC7A2, TMEM106A, PTPRJ, FKBP5, PARP14, LRGUK, SFPQ, ADA, LPAR5, DHDH, SLC11A1, PPL, S100A11, TCAF2, PARVG, ECHDC3, CD52, TRIM25, ARAP1, HSPA5, IRAK2, CNDP2, BMP2K, HTRA3, TLR2, RGS14, OMA1, MYLIP, LCAT, LAMA3, SFRP4, FHOD1, TAPBPL, NAGLU, GPS2, LXN, STARD13, SQOR, SFRP5, WDR62, PSTPIP2, IL6R, GFPT2, ARHGEF37, FBLIM1, PLXNB2, MAP7, CALHM6, SLC5A5, CCHCR1, TIPE2, P2RY2, RHOJ, SNAP23, LRRC3, AGT, SDC4, MYO1C, TMEM176B, TIFA, COL1A2, BGN, ITM2C, NUDT6, VCAM1, ADAM8, IQGAP2, TCN2, FMN1, STARD8, AASS, VMAC, GBP1, P4HA1, TAP2, SELENBP1, CD34, FMOD, ABHD15, TXLNB, HELZ2, ANXA5, TCIRG1, CD86, RHBDF2, HSPA1A, ARL5C, EBI3, VAT1, FMNL3, PLA2G7, FOXO1, ICOSLG, CMTM6, MYZAP, CTTNBP2NL, SERPINB9, MAF, UAP1L1, PER1, IQGAP1, SCTR, DAB2, PLEKHF2, LCK, DNAJC3, THEMIS2, MUC1, SPP1, PXMP2, SLC16A3, AIM2, THBS2, FLNC, CD300LB, GPR65, CDH19, PIK3R6, CLN3, SAMD9L, BIN2, CCRL2, TAGLN2, GGT5, MDC1, CLN5, GSTK1, TNFAIP3, ANXA11, HACD2, ARRDC2, SKAP2, STAT6, MAP3K8, SPON1, LGALS9, LAG3, ZBTB42, ASAH1, SLC67A1, HTRA1, TRIM56, CRLF1, HSPA2, PLCB3, DPP7, PLP2, TRIM14, BCO2, TFCP2L1, RIN2, SPI1, MAN1C1, ITGAX, CXCL12, AK3, PALD1, ARHGAP9, B4GALT1, YAP1, CRLF2, PLIN3, GAB2, HOGA1, ACACB, COLEC12, BMP6, FAS, DGKA, TGFBR2, FNIP2, SLC1A3, DNM2, HVCN1, SLC8B1, IL33, IRF8, IRAK3, DPYD, JCHAIN, LTC4S, VWF, POU2F2, FN1, SLC1A5, IKZF1, ADGRG6, CD63, PLXNC1, ANXA4, TMEM37, TNFRSF11A, ZMYND15, PXN, C3AR1, IL6ST, NOTCH2, MAP3K1, IL3RA, RBM3, ARHGAP19, DCLRE1B, LY6E, KYAT3, SLC2A4, NIBAN1, RETSAT, KCNS1, BLNK, FKBP7, OGDHL, RREB1, NXN, PAQR5, GPAM, GLUL, CH25H, PRDX6, PLCE1, COL6A3, RNF186, ZC3H12A, DNAJC1, IL4R, SEC24D, NES, FAM167A, USP53, TNS3, AKNA, OPLAH, SOCS3, EHD2, RAPGEF3, RFX2, CFB, FUCA1, EPSTI1, DAP, MYD88, MOB1A, MPZ, ARRDC1, RBM46, FXYD5, WFS1, DAAM2, TOR4A, SEMA3C, ZFP36, GALNS, CNR2, IGFBP7, NAGA, PLA1A, CTSB, SERPINE1, PALLD, LPL, DPT, SCARA3, SLC15A4, SLC37A2, HEY2, PGM5, ITGAD, PLXDC1, MAP3K6, SPRR1A, CPQ, COL5A1, UBE2L6, ABHD14B, EPHX1, SLC39A11, ELK3, CX3CR1, SPG21, RCBTB2, PCOLCE2, PRELID2, SLAMF9, PAX6, CD9, RGL3, ARHGAP30, ITPR3, ATP10D, BAZ1A, LRRK1, NCF1, TM4SF1, IL16, BCL2L11, AHNAK, PLA2G3, MAN2A1, MXRA8, TENT5C, OSM, HPGD, SERINC3, P2RX7, EFEMP2, GMIP, ATP6V0D2, VAMP5, MMP11, FES, PHYHD1, NMNAT3, DHRS3, CARD6, CLU, PTGS1, D2HGDH, CXCL14, AEBP1, JUNB, NFATC1, BDKRB2, DENND4C, COL16A1, JAK3, CD44, SLA, SP100, FMO1, HIF3A, IFI35, CLEC5A, PML, PARP9, IGFBP5, ABCG2, S100A6, SKI, CARD9, AKAP13, STEAP3, AMDHD2, PARP4, MSN, PLCB2, IFITM2, GADL1, COX6B2, UCP2, IL21R, SP110, RIN3
Column: pone.0157754.s004.xlsx-Relapsing_vs_pEAE-Unnamed_2
Caption: lists of different or common genes at all disease stages can be found in **S3 Table**  Comparison between gene expression in MOG EAE and pEAE.(XLSX)  Click here for additional data file

Genes (111): FGF13, CPLX1, MPPED1, SUSD2, DYNLL2, UCHL1, NDRG4, MDH1, REEP1, PDIA4, TSPYL4, OLFML1, LINGO1, SUCLA2, ARAF, EPDR1, NEFL, PLEKHB1, SPOCK2, SUB1, STXBP1, CD99L2, SMOC1, TMEM38A, NPY1R, RALGAPA1, NSF, KLC1, MSMO1, WDR47, ACHE, FGL2, TRIM37, TSPAN17, SRGAP3, MICU3, TUBB3, VAMP1, LRFN5, EPB41L1, TTLL7, ATP1A3, SNAP25, RBFOX1, ART3, ITFG1, FBXO9, GABARAPL1, GPR158, SYN2, MAPK9, TMEM150C, VSNL1, CHN1, KLC2, COL14A1, NSG2, PAK1, THY1, HBEGF, MLLT11, MTMR4, SCOC, LRP11, CLSTN1, DNAJC6, SPTAN1, NAP1L5, NGRN, KCND1, SCN4B, SLC24A2, LARGE1, CEND1, FDFT1, TNNC2, PGM2L1, RIT2, TPM1, ROGDI, MAP1A, NCDN, NACC2, GNG3, SIRT5, EGR2, SYNGR3, PDHB, GMCL1, SCN1A, PRAF2, SCD, TGFBI, TOMM70, RAB4A, DENND5A, S100A9, TMEM59L, SC5D, PYGB, NDRG3, BCAT1, FUNDC2, STEAP4, SH3GL2, STRBP, FUNDC1, PRPH, STMN2, SLC32A1, UBXN2A
Column: pone.0157754.s004.xlsx-Relapsing_vs_pEAE-Unnamed_4
Caption: lists of different or common genes at all disease stages can be found in **S3 Table**  Comparison between gene expression in MOG EAE and pEAE.(XLSX)  Click here for additional data file

Genes (20): NRN1, IDI1, CYP51A1, OPALIN, HMGCS1, ZDHHC2, RAPGEF4, ELOVL6, SQLE, MAL, INSIG1, ACYP2, LSS, GNAI1, FDPS, TRAPPC2, HMGCR, TM7SF2, ACSS2, AIF1L
Column: pone.0157754.s004.xlsx-Relapsing_vs_pEAE-Downregulated_genes
Caption: lists of different or common genes at all disease stages can be found in **S3 Table**  Comparison between gene expression in MOG EAE and pEAE.(XLSX)  Click here for additional data file

Genes (579): FABP3, TMPRSS5, SPRYD7, PIK3C2B, TMEM91, INKA2, MAP3K10, TMEM229A, LPAR4, LPAR1, GPR85, ENPP1, GALNT13, TSPAN9, AFAP1L1, MGAT4C, JPH1, ATP5IF1, DEPDC1B, TUBB4A, SCHIP1, MLF1, PPP1R14A, EYA2, HSPG2, SECISBP2L, TTPA, MSMO1, BAALC, TTC9B, ACYP1, SLC30A10, FNDC5, GAL3ST1, GOLGA7, ZDHHC14, MAGEH1, ATP5MF, CILK1, TMEM278, RNASE1, GJD2, KIF19, KIRREL3, CHN2, SEMA4D, PANK3, HSBP1L1, SLC35B2, LYNX1, WSCD1, FAM227B, MOB3B, ATP8B1, CACNG4, FEZ1, EML1, RNF138, NREP, SPAST, TLCD1, TMEFF1, ASPA, YPEL2, TGFA, ZDHHC9, NPB, NIPAL4, CXXC4, CDH10, KIF5A, SC5D, FAM3C, TET1, NR1D1, UNC5B, TMEM117, NSDHL, KCNIP3, FGFR2, ZFP41, BPGM, SLC27A4, GRB14, COL11A2, FGD3, TMEM132D, SMYD1, GAS7, RNPEPL1, TMEM151B, FREM1, SEMA6A, LDLRAD3, DNMT3A, FKBP1A, KDR, DMRTB1, POMGNT1, NDUFA5, FA2H, NDUFB2, ARC, ZMYND10, SCCPDH, NDUFAF2, PROM1, RASSF10, FBLN7, PTP4A1, HTR7, FYN, ACAT2, LPO, SYT16, QDPR, FNTB, PLEKHG3, SMTNL2, SOX10, LRRN3, ENOPH1, NTN1, ADAM12, VASH1, CLGN, PCYT2, NXPE4, SLC4A2, NRSN1, TRAF3, NDNF, EBP, AACS, PIGQ, MMP9, ITM2A, HAPLN1, MAL2, NDUFB6, NIPA1, MYOC, PPFIA3, MYO16, DZIP1, TANGO2, COX7C, FBXO27, MICALL1, ADRA1B, SHROOM2, BARX2, SPTSSA, TMEM97, GPR17, ELOVL2, ADAMTS2, TRNP1, EPHA10, FOXO6, CDK5R2, SEMA5A, SLC17A6, USP6NL, HNRNPDL, H1-4, PHLDB1, MOBP, RAB9B, BTD, MAP6D1, GNG4, PRR18, SLC34A3, ERBB3, TUBA1A, DPY19L1, POLR2K, RAP1A, SERINC5, MOG, TBC1D22B, FOXN2, SST, HOXD1, TIMM8B, H1-2, TUBB2B, GRM5, TMEM240, HOXA9, SOX1, COXFA4, APLN, IDH1, PRR5L, PMVK, OLFM3, RDH11, CNP, TSPAN15, CDC42EP2, HACD1, ENPP3, HSD17B7, SOX8, CHODL, SLC25A1, ANKS1B, FSCN1, RNF32, SLPI, MCF2L, RNF141, CBX6, CD248, ELOVL1, TMX3, CLDN11, MVK, RASL10B, TRIB2, STOX2, HOXD10, APCDD1, TMEM121B, STX1A, SYTL2, TAFA2, PIGA, MAZ, IL23A, TMEM125, THRSP, SRD5A1, CDH15, THOC7, SLC30A1, DHRS13, KCNQ4, GLTP, NT5C3B, SH3GL3, MAG, SRCIN1, DHCR7, PCDH9, TEX15, ACSL1, TRIM59, BCHE, GRAMD2B, PCP4, ADAM19, GJC3, PLEKHA1, SLC22A8, LMO7, HOXB8, GRM8, CCNYL1, MYCN, PRICKLE1, PLA2G4A, KLHL2, GNG8, SPOCK3, NDUFC1, PDZRN3, GUCY1A2, PAK5, TPPP, HMGCS2, SREBF2, PACS2, EGFL6, FANCC, MCF2, LDAF1, SH3TC2, CDK2AP1, UNC13A, ITGB3, DCC, IGF2BP2, COX14, HS3ST4, VKORC1L1, TMEM121, CCDC13, RGS5, B3GAT1, KLHL23, DHCR24, WASF3, HS3ST1, PVALB, SERF1A, ITGB4, TLCD3B, KCMF1, BCAS1, DACT3, COL4A1, GRM3, CMTM5, PLLP, HOXB9, DOCK10, MKRN3, SOX12, TMEM200A, KLHL5, COL2A1, HSD17B12, FAR1, SLC17A7, CMPK1, CDKN1C, ATAT1, CDH20, MAP4K4, CCDC28B, C1D, MEOX1, ATP5MG, FGFRL1, GNG13, NINJ2, DPYSL5, MAGEL2, SLC13A3, COPS9, TTR, CLEC2L, AK7, GJC2, PLEKHG1, MRPS33, SEMA4A, CDK16, ELOVL7, H1-0, POLB, PHLDA1, HOXD9, SERP2, RNF7, TM2D1, PRKAR2B, ELOVL5, VAMP3, CHST3, NID1, CLDN14, ACVR1C, SNCA, PRSS35, HOXA10, KCNK5, EXD2, UST, FNBP1, RNF122, UQCRH, SBF1, SYNPR, FKBP1B, C1QL1, KY, HES5, VEGFA, STARD4, ATXN7L3B, HS3ST2, LGR6, SMIM13, DLGAP3, HHIP, JAM3, ARHGAP33, VLDLR, ERICH6, HEYL, NKX2-2, PPP1R14C, IGFBP2, EMID1, DLK2, PRKCZ, BMP4, RTN2, MYCBPAP, IGFBP4, CENPW, TRAK2, IL1RAP, LYPD1, ENPP2, JPH4, UQCR11, MZT1, ACSL4, LRRN1, RPA3, SGK2, MMP15, DGKK, MBLAC2, TSPAN17, C1QL3, INSC, PKD1L2, SCD, SLC71A1, COX7A2, AGPAT4, THBS4, VIP, OLIG1, TRIM36, ASIC1, ENPP6, SLC6A9, LDLR, ATP10B, ARSG, SLC22A23, NTS, CARTPT, GNG11, KLHL4, TMEM151A, ATP5F1E, ATP5ME, SLC25A27, GRP, SH3D19, SAPCD2, KCNQ5, TMCC2, NRARP, RNF144A, KCNK13, PGP, PCDH19, NCAN, TMEM141, MPZL1, TOMM40L, SBK1, ADO, GPR15, PRKCQ, CDC42EP1, NEU4, SELENOW, FAM216B, NRGN, ZDHHC15, RGS4, VBP1, CLRN1, REEP3, EHD1, SGSM2, CHFR, ETV4, ABTB2, COX6C, RAB40B, DRC12, PRRG1, TMEFF2, RXFP1, FABP7, FBXW7, DCX, TMSB10, FBN2, TLCD3A, TJAP1, ABHD5, ATP5MK, IGSF8, NKAIN2, SLC5A11, STMN1, METRN, TFRC, PDE6D, RPL22L1, GABRA2, PANX2, HDAC9, SLC7A10, S100A16, CCP110, CERS2, ANK3, MCAM, CTXN2, RMDN3, CPOX, H2AJ, NRAS, MAGT1, GLRA2, DACT1, MGLL, SLC25A51, UBE2G1, GSN, RND2, BMP2, CYCS, RAP2A, KIF26A, COPRS, ANO4, KCTD4, GPR37, GLRX5, RASGRP2, BTBD16, HPCAL4, PPIL6, CISD2, CAMK4, PLXNB3, NKD1, TOMM5, EFCAB10, ACSL3, UQCC2, EPHB1, CTNNBIP1, TMEM183A, OLIG2, LRRC10B, RAB37, GPR176, BTBD17, HOXC10, URM1, AQP6, SRSF12, UBE2V2, KCND2, RAB33A, CLIC4, PTN, CTSK, GPR26, CCK, TSPAN2, KIT, SHISA4, CDH11, UTS2B, VWA5B2, SLC45A3, MASP1, TMEM41B, GJB1, TMEM163, NEGR1, ZCCHC17, DESI1, PCDH20, MVD, NDUFA1, CDH6, MPC2, PTPRD, JOSD2, NECTIN1, DIRAS1, SLCO3A1
Column: pone.0157754.s004.xlsx-Relapsing_vs_pEAE-Unnamed_6
Caption: lists of different or common genes at all disease stages can be found in **S3 Table**  Comparison between gene expression in MOG EAE and pEAE.(XLSX)  Click here for additional data file

Paper: PMC4927105 (part 3 of 3)
